Source: Rummagene, which extracts columns of genes from supplementary tables. Genes are given as human symbols even where the study used another organism, and not in the table's order.

Genes (22): BIRC5 CCNA1 CCNA2 CCNB2 CCND1 CCND3 CDCA8 CENPK DDIT4 DEPDC1B E2F8 GAPDH HAUS1 KIF20A MAPK9 PLAC8 PLAU PSMC2 RDM1 SAC3D1 SSX2IP SUSD3
Column: 41419_2021_3960_MOESM3_ESM.docx-0-Gene
Caption: PCR master mix (Life Technologies, Thermo Fisher Scientific). Primers used are listed in Table **S3**  Table S3

Paper: PMC8271021
